Gene lists read by software from the paper's tables and supplementary files (Rummagene). Names were converted to human gene symbols, whatever the organism studied; row order is not kept.

Genes (56): FRYL, SAP18, RFXANK, ROR1, BARD1, PQBP1, POLR3K, ASCC3, ZNF699, BACH1, HIF1A, ZNHIT1, ZNF281, NIN, HMGN1, ZDHHC20, KLF7, NACA, SIRT5, SRA1, ZNF511, MLXIP, LRP1, PCBD2, MAML2, PEBP1, ZNF32, MGST2, NDUFS4, SPRED1, CYCS, MTERF2, EBP, HIVEP1, PRDX2, IL6ST, TRIO, REL, NMRAL1, PFDN5, HINT1, TF, KAT8, GTF2H5, ZNF444, NDUFA13, THAP7, PARK7, FGD6, EDF1, ELK3, MED11, ITGB1, PLEKHG2, CBY1, RPL6
Column: 12967_2021_2889_MOESM13_ESM.xlsx-common_TFs-Supplementary_Data_5_Metabolism-associated_transcriptive_factors_and_their_potential_targets_across_33_cancer_types; 12967_2021_2889_MOESM13_ESM.xlsx-TFs_and_their_targets-Supplementary_Data_5_Metabolism-associated_transcriptive_factors_and_their_potential_targets_across_33_cancer_types
Caption: LGHO from one to the other using MARINa in each cancer type (Additional file **13**)  Additional file 13: Data 5. Metabolism-associated transcriptive factors and their potential targets across 33 cancer types

Genes (56): NDUFS8, COX6B1, NDUFS3, RPL27A, UQCR11, SSNA1, C19orf53, ALKBH7, NDUFC1, BLOC1S1, COX6C, NDUFB10, ANAPC11, COA5, MRPL54, NDUFA2, NDUFB1, NDUFB7, MRPL27, RPS14, MRPL55, RPS20, UQCRQ, GADD45GIP1, FAU, POLR2I, NDUFA7, RPL38, UXT, COX5A, ROMO1, UBL5, MICOS13, COX5B, RPL18, RPL37A, TIMM8B, NDUFA6, MYG1, NDUFA8, UQCR10, NDUFA1, NDUFB8, NDUFB11, MRPL40, COX7A2, COX4I1, NDUFA11, ARL6IP4, SLIRP, SF3B5, COX7B, NDUFB2, COX7C, COX6A1, LAMTOR4
Column: 12967_2021_2889_MOESM13_ESM.xlsx-TFs_and_their_targets-Unnamed_1

Paper: PMC8142489 (part 6 of 6)
